Paper: PMC8986593
Gene lists read by software from the paper's tables and supplementary files (Rummagene). Names were converted to human gene symbols, whatever the organism studied; row order is not kept.

Column: v1.xml-Table_1-Unnamed_0
Genes (12): APC C2CD3 CDIN1 CLSTN2 CTNNA2 FNBP1L KIF2A LHX9 NALCN PRKCH SEL1L SYTL3
